Paper: PMC12902713
Source: Rummagene, which extracts columns of genes from supplementary tables. Genes are given as human symbols even where the study used another organism, and not in the table's order.

Column: MC-65-375-s001.docx-0-Antibody
Genes (8): ERCC1, ATM, HMGB2, ERCC4, HMGB1, CHEK2, CHEK1, ATR
